Gene lists read by software from the paper's tables and supplementary files (Rummagene). Names were converted to human gene symbols, whatever the organism studied; row order is not kept.

Genes (5): ACKR2, CENPX, DIO2, DIO3, UBA7
Column: BCP-86-1113-s001.docx-1-Study_day
Caption: or pharmacokinetic assessment. Full inclusion and exclusion details are provided in Supporting Information Methods **S1**  Methods S1 Full subject inclusion and exclusion criteria Methods S2 Calculation of P218 concentrations based on an ex vivo antimalarial assay Table S1 Study safety assessments Table S2 Study pharmacokinetic assessments Table S3 Mean (SD) values for haematological measures following single doses of P218 or placebo Table S4 Mean (SD) values for laboratory measures following single doses of P218 or placebo Table S5 Coagulation measures at baseline and change from baseline following single‐dose P128 or placebo Table S6 Baseline serum folate levels (µg/mL) and change in serum folate levels from baseline following single‐dose P218 or placebo Table S7 Dose proportionality analysis of P218 single doses for P218 and metabolites Table S8 Categorical QTcF interval data following a single dose of P218 or placebo Table S9 Categorical QTcF interval data versus baseline following a single dose of P218 or placebo Table S10 Concentration‐time data determined by LC‐MS/MS analysis (limit of quantification 0.200 ng/mL) versus concentration‐time data calculated from the P .falciparum antimalarial activity of P218 in serum samples Figure S1 Geometric mean(±SD) plasma concentration‐time profiles for P218 and metabolites following single P218 doses of 10–1000 mg Figure S2 Concentration‐time profiles for P218 and metabolites in subjects administered P218 250 mg in the fasted or fed state Figure S3 Change in QTcF interval from baseline following a single dose of P218 or placebo Figure S4 Comparison of concentration‐time profiles determined by LC‐MS/MS analysis (limit of quantification 0.200 ng/mL)versus concentration‐time data calculated from the P. falciparum antimalarial activity of P218 in serum samples following a 250 mg or 500 mg single dose of P218  Click here for additional data file

Paper: PMC7256114
